Paper: PMC10238475
Gene lists read by software from the paper's tables and supplementary files (Rummagene). Names were converted to human gene symbols, whatever the organism studied; row order is not kept.

Column: mmc6.txt--Term
Caption: Multimedia component 6
Genes (508): AFF1, AFF4, AGO2, AHR, AHRR, AKT1, AKT2, APOBEC3B, AR, ARID1A, ARID3A, ARNT, ASCL1, ASCL2, ASH1L, ASH2L, ASXL1, ATF1, ATF2, ATF3, ATF4, ATOH8, BACC1, BACH1, BACH2, BANP, BARX1, BATF, BCL11A, BCL3, BCL6, BCLAF1, BCOR, BDP1, BHLHE40, BMAL1, BMI1, BMP2, BMP4, BMPR1A, BPTF, BRCA1, BRD1, BRD2, BRD3, BRD4, BRD9, BRF1, BRPF3, CBFB, CBX2, CBX3, CBX4, CBX8, CCND1, CCND2, CCNT2, CDC73, CDK12, CDK4, CDK6, CDK7, CDK8, CDK9, CDKN1A, CDKN2A, CDX2, CEBPA, CEBPB, CEBPD, CEBPZ, CHD1, CHD2, CHD8, CIITA, CNOT3, CREB1, CREBBP, CSNK2A1, CTBP1, CTBP2, CTCF, CTCFL, CTNNB1, CUX1, CXXC1, DAXX, DCP1A, DDX5, DDX6, DEK, DMC1, DNMT1, DNMT3A, DNMT3B, DUX4, E2F1, E2F2, E2F3, E2F4, E2F6, E2F7, E2F8, EBF1, EED, EGFR, EGR1, EGR3, EHF, EHMT2, ELF1, ELF2, ELF3, ELK1, ELK3, ELK4, ELL2, EOMES, EP300, EP400, EPAS1, ERCC2, ERCC3, ERG, ESR1, ESR2, ESRRA, ESRRG, ETS1, ETS2, ETV1, ETV4, ETV5, EZH2, FGFR1, FLI1, FOS, FOSB, FOSL1, FOSL2, FOXA1, FOXA2, FOXD3, FOXF2, FOXH1, FOXK1, FOXM1, FOXO1, FOXO3, FOXP1, FOXP2, FOXP3, FUS, FXR2, GABPA, GATA1, GATA2, GATA3, GATA4, GATA6, GATAD1, GFI1, GFI1B, GLI1, GLI2, GMEB2, GNRH1, GREB1, GRHL2, GRHL3, GTF2B, GTF2F1, GTF2I, HAND2, HCFC1, HDAC1, HDAC2, HDAC3, HDAC4, HES1, HEXIM1, HEY1, HIF1A, HIRA, HMBOX1, HMGA1, HMGN3, HNF1A, HNF1B, HNF4A, HNF4G, HOXA10, HOXA4, HOXA6, HOXA9, HOXB13, HOXB7, HOXC9, HOXD10, HSF1, HSF2, ICE1, IFNB1, IFNG, IKZF1, IL1B, IL4, IL6, ING2, ING5, INTS11, INTS13, INTS3, IRF1, IRF2, IRF3, IRF4, JAG1, JARID2, JMJD1C, JMJD6, JUN, JUNB, JUND, KAT2A, KAT7, KAT8, KDM1A, KDM2B, KDM3A, KDM4A, KDM4C, KDM5B, KDM5C, KDM5D, KDM6A, KDM6B, KHSRP, KLF1, KLF11, KLF2, KLF3, KLF4, KLF5, KLF6, KLF8, KMT2A, KMT2C, KMT2D, LARP7, LDB1, LEF1, LEO1, LIN28A, LIN28B, LMNA, LMNB1, LMO2, LMO3, LMTK3, LYL1, MAF, MAFF, MAFK, MAPK1, MAPK14, MAX, MAZ, MBD3, MECP2, MED1, MED12, MED26, MEF2A, MEF2B, MEF2C, MEIS1, MEN1, MITF, MLLT1, MNT, MORC2, MRTFA, MTA3, MXI1, MYB, MYBL2, MYC, MYCN, MYH11, MYOCD, MYOD1, NANOG, NCAPG, NCAPG2, NCOA1, NCOR1, NCOR2, NELFA, NELFE, NFATC1, NFATC3, NFE2, NFE2L2, NFIC, NFKB1, NFKB2, NFYA, NFYB, NFYC, NIPBL, NKX2-1, NKX2-5, NKX3-1, NME2, NOTCH1, NPAT, NR0B2, NR1H2, NR1H3, NR1H4, NR2C2, NR2F1, NR2F2, NR3C1, NR3C2, NR4A1, NR5A2, NRF1, ORC1, ORC2, OTX2, PAF1, PAX5, PBX1, PBX2, PBX3, PCGF2, PDGFA, PDX1, PELP1, PGR, PHF8, PHOX2B, PIAS1, PIM1, PITX3, PML, POU2F1, POU2F2, POU5F1, PPARA, PPARG, PRAME, PRDM1, PRDM11, PRDM14, PRKCQ, PROX1, PSIP1, PSMD9, PTEN, RAD21, RARA, RB1, RBBP5, RBL1, RBL2, RBPJ, RCOR1, REL, RELA, RELB, REPIN1, REST, RFX5, RING1, RNF2, RREB1, RUNX1, RUNX1T1, RUNX2, RUNX3, RXRA, SAP30, SCML2, SETD1A, SETDB1, SFPQ, SGF29, SIN3A, SIRT1, SIRT6, SIX1, SIX2, SIX5, SMAD1, SMAD2, SMAD3, SMAD4, SMARCA4, SMARCB1, SMARCC1, SMARCC2, SMC1A, SMC3, SNAI1, SNAI2, SOX10, SOX17, SOX2, SOX4, SOX9, SP1, SP2, SP4, SPI1, SRC, SREBF1, SREBF2, SRF, SRSF1, STAG1, STAT1, STAT2, STAT3, STAT4, STAT5A, STAT5B, STAT6, SUMO1, SUMO2, SUPT5H, SUZ12, TAF1, TAF15, TAF3, TAF7, TAL1, TBL1XR1, TBL1Y, TBP, TBXT, TCF12, TCF21, TCF3, TCF4, TCF7L2, TEAD1, TEAD4, TET2, TFAP2A, TFAP2C, TFAP4, TGFB1, THAP1, THAP11, TLE3, TLR2, TLX1, TLX3, TNF, TNFSF12, TP53, TP63, TP73, TRIM24, TRIM25, TRIM28, TRIM32, TRRAP, TWIST1, UBTF, USF1, USF2, VDR, VEZF1, WDR5, WIZ, WWTR1, XBP1, YAP1, YY1, ZBTB16, ZBTB17, ZBTB33, ZBTB48, ZBTB7A, ZEB1, ZEB2, ZFP42, ZFX, ZIC2, ZKSCAN1, ZMIZ1, ZMYND8, ZNF143, ZNF217, ZNF263, ZNF274, ZNF280D, ZNF384, ZNF644, ZNF750, ZNF76, ZNF83, ZNF84, ZZZ3
